Paper: PMC12877155
Source: Rummagene, which extracts columns of genes from supplementary tables. Genes are given as human symbols even where the study used another organism, and not in the table's order.

Column: 41419_2026_8421_MOESM1_ESM.pdf-0-CDCA1
Genes (9): RPS15A KIF15 CSAG1 NEK2 CDCA2 SCUBE3 MIS18A HAUS1 GNG4
